Paper: PMC10865862
Gene lists read by software from the paper's tables and supplementary files (Rummagene). Names were converted to human gene symbols, whatever the organism studied; row order is not kept.

Column: mbio.01898-23-s0006.pdf-1-SET6
Genes (40): SRSF5, RRP8, ALG11, KTI12, UTP4, RPLP1, SRFBP1, RRN3, MTG1, DSCC1, WDR43, TSR2, MLH1, RRP9, TSR1, LTV1, TCF4, PWP2, KDM5B, ELF1, UTP18, POLR3D, NSMCE3, TRMT1, TTC4, SMARCA4, TSEN2, POLR1B, RCL1, ACOT7, WDR12, IMP4, CPA2, CWC22, RAD21, SMC3, POLR1A, KCNH6, RSL24D1, UTP3
